Paper: PMC7005804 (part 1 of 3)
Source: Rummagene, which extracts columns of genes from supplementary tables. Genes are given as human symbols even where the study used another organism, and not in the table's order.

Column: 41598_2020_58123_MOESM3_ESM.xlsx-A-Unnamed_0
Caption: Dataset 2
Genes (1722): AKR1B1 ALDOA EPC2 DAPK1 KAT2B ORAI2 APOLD1 LMTK3 CELSR1 TPK1 SPARC CSRP2 KNTC1 GRK5 ABCA4 PCDH17 F13A1 ONECUT2 KIRREL1 SHPRH UNC79 ITGA5 RASAL2 SP140 PDCL PAX8 PAPOLG IFI44 GABRA4 XKR6 CD180 AFTPH RAG2 WASF1 SCCPDH CHAT HEPACAM2 ADPRH MEGF10 FBXO10 DEF8 TOP2B LRP6 MYO1C REXO5 MMP16 RBM47 CAPRIN1 P2RX1 SYPL1 PLXNB2 CPAMD8 GTSF1 ACSL6 CREB5 PSKH2 ZNF714 GAREM1 VOPP1 CALN1 PLEKHA5 MYOCD LMO2 PTGFRN BRCA1 ADGRL3 BCAT1 ZNF821 ACTN1 DCAF12 DOCK10 ZNRF1 DRAM1 NT5DC3 CLIP2 NPR3 ZWILCH PRAM1 MELK FLT4 GJC1 SCARB1 COBLL1 SLC2A9 AHDC1 HRC AOX1 NRN1 DIAPH3 PATJ NUP210 RAP1GAP PIK3R3 UGT3A2 FOSL2 RIC3 UNC5A AQP1 FOXN2 HAP1 AGAP3 COLEC12 SULT1A1 MN1 TP53BP1 KLHL28 KCNN1 SEPHS1 EHD2 PDE10A ADAM17 UVRAG NCAPG2 IL17D SLC2A6 LAP3 MECOM ME3 RAB30 WNT9A USP18 MTARC2 SCRN1 PCDHGA12 STING1 TBC1D12 ZNF160 ZNF804A JAM3 HEMGN KDM1A STK4 TRIM24 NTNG2 FCER2 PAWR PRDM4 TNFSF4 DLGAP2 CD82 ERG DMXL1 TNFRSF13B MYB GUCY1A1 LRFN2 HS3ST1 ENTPD7 SH2D4A ST8SIA4 CD93 MIOS ANKRD13A VEZT FCRL1 DSC3 SS18 PPAT BTNL9 MTHFD2L CDC42BPA ZNF274 TOP6BL KCNH8 FCRL4 VWC2 PTGR1 FGFR1 CNKSR3 BRIP1 SATB1 TDRD9 CXCR5 SIPA1L3 RHAG TINAGL1 SIDT2 PLCB1 CDC42BPB GUCY2C RUSC2 GNG12 LILRA2 CCN2 BMP2 DOCK6 KIF21B RAB22A PXT1 SORBS3 ANXA1 DNMT3A VPS26A KBTBD8 C12orf42 PRELID2 RANBP1 GCNT2 CYTH3 CDK5R1 FAT1 ZDHHC3 ADGRB1 SDK2 ATF3 TCFL5 SLC25A37 DENND4A MBD2 FGF17 COL24A1 CSNK1G3 TRPM2 CCNJL SSBP2 ANO1 PEX2 ZFP37 CYTH1 EIF2AK4 OLFM3 LDB2 RGMB SCN4A SLC16A6 CHMP7 GREM1 TAF4B GINS2 MME LRRK2 SP140L RAB20 PMAIP1 CNTLN AGAP1 CYTIP SPTBN1 SEMA3F ABHD3 JCAD RMC1 TGFA JAZF1 RFTN1 OLFM2 CDK2AP1 RIN2 LAX1 PIGB C1orf54 HDAC2 CCDC69 KHDRBS2 IL15 ANGPT1 IRF8 SNTB1 PROM1 CERS6 SEMA5B EFNB2 HACD4 CTBP2 TNFRSF1A NUCKS1 TENM4 KBTBD11 CELA1 CDK14 LIPC HRK SLC30A7 RC3H2 PLXNC1 PSMB7 RASSF3 XXYLT1 FAM241A ZMYM4 H2AC6 WSCD2 LRBA RABGAP1L USP6NL CFAP20DC NRG3 SLC16A9 KLF12 CNTNAP2 ZNF107 IDH2 HELLS SMAD1 TENM3 SERPINB9 ARMH1 SNCA SLC4A8 LFNG IQGAP3 AK7 MTF2 SLC6A19 ZNF730 PYGO1 DPYSL2 TMEM217 ZNF268 CCDC150 PGPEP1 NEGR1 IL4R BID SOX6 KANK2 SH2D3A GREB1 RNF217 KAZALD1 GRIN2A CLEC14A TBC1D9 PTX4 EYA2 AADACL4 RIPOR1 ZC3H12D ANKRD50 ANKRD44 PLAUR FSTL4 HABP4 SLC4A1 ABHD15 ZMIZ1 MCTP2 EPAS1 L3MBTL3 STAB1 FA2H SH3PXD2A AP4S1 DRAM2 LYPD6B NFIX ACOX1 CLIC5 TCF20 FLNB PPP1R14A WT1 DNMT1 GSTO1 ADK PLEKHF2 PRODH2 CARD11 ADGRA3 IGLL1 DIRAS2 MPEG1 FAM20C EFCC1 ZFAND6 MYH10 ARHGEF10L WDFY4 RALGPS2 BEST3 NRIP1 TTC7B CCDC50 HACD3 ECE1 HSF5 TMIGD2 ATP1B3 LITAF DMGDH SPON2 MMS22L ARHGAP23 LRIG1 TUT7 CUX2 MND1 CD55 DOCK2 PXDN ENO2 KIT ATRNL1 LUZP1 MIB1 SNX13 CPNE5 SGK1 CMBL GFPT1 SEMA6A HDGFL3 CRISPLD1 KCNK10 AIF1L MLXIP PLAG1 ATP1A3 NCAPH SORBS2 URAD PPM1B SP100 CDKN2A RAB11FIP4 CD40 KDM4B TENT5A NFATC1 ZPBP2 MAGI3 IGSF10 TUBGCP6 POLE ABCB1 TNS1 FBXL19 MSRA ELN FBN1 TBC1D31 TK1 OLA1 KDM4C SLAMF1 SNX25 PARP15 LSP1 ABHD17B CDYL2 FPGS PARD3B PCDHB13 C1QB LYN DTL H2BC12 SLC2A1 MS4A1 CEP70 GAS2L3 TTC9 LMBRD1 RBM5 RYBP DNAJC6 CTNNAL1 NASP COL4A4 SMTN MARCHF8 SFMBT2 GNA15 PLCH1 RSRP1 SLC27A3 COL12A1 STIL TXNRD3 MTMR9 SLC27A6 HGF IRF4 BPNT2 RNF24 TRAPPC10 RASA3 MACROD1 SH3RF3 E2F1 GRIK3 COBL UNC13B GRAMD4 GRIK5 NEK11 TM9SF3 ZFYVE9 HSH2D TMEM100 ANK3 ADGRF1 ZBTB34 FCGRT SYNGR1 MATK EPHA7 RHOBTB2 ZNF875 CALD1 CRMP1 MAP3K1 CAST RILPL2 VKORC1L1 MXD3 S100Z DAB2IP PTPN1 NUCB2 AKAP6 DNM1L KCNMB4 SLC22A16 CD58 ALDH7A1 FAM3D NSD3 EEPD1 CD300LF DTX1 PCDH18 ATF7IP2 FZD2 IL36R LMBR1 MDFI SORT1 CEP68 EPB41L3 TMC8 AFDN MYOF BZW2 AUTS2 SNX10 BCL2L1 HAS2 PTPRG SLC41A1 PAG1 CLTC COL4A3 VRK1 LRRC28 PTK2 MEX3C PLXNB1 VAV2 SPTA1 SUPT3H HLX RAG1 MARCKS ST6GALNAC3 MCEMP1 DENND5B PADI4 RASA2 CTTNBP2NL SECTM1 SERPINI2 NKAIN1 COLQ KDM7A HEBP1 SLA P2RY1 GPR37 BLVRB TLR6 L3MBTL4 DUSP22 EPCAM CYGB ARMH4 DNAJA4 ATXN1 MAP3K9 CDH11 SLIT2 SOX11 CCDC141 E2F6 GGA2 ITPR2 CDC42SE2 CHST15 PTPRJ PLAC8 BAIAP3 TESMIN INHBA P4HA2 UST DCBLD2 LRRC3B EML4 DAPP1 C1S HS3ST4 MPPED2 ADGRL2 RCAN1 KIF26B OSBP2 BASP1 HIP1 UQCRH KCNC4 AS3MT HMGB1 INSR CD109 CCL17 ELK3 SEMA4B GAB1 JAK1 RASSF8 SERPING1 SH3PXD2B VWA2 DPCD IGSF3 FERMT2 LRRC8C ZNF726 SYN3 SLC41A2 HEY2 DOK3 WDR64 TTC39B MMP17 PHC3 MMP28 TMCC2 SESN3 NIPAL2 PXK CBX5 ENG GNAI1 MREG PARD3 SGPL1 AADAT CEACAM6 FLT3 SPRED1 ARHGAP31 KIAA1217 TRIM58 ZNF783 NKAIN4 FGD4 METTL9 KIF26A CTDSPL FCHSD2 LDLRAD4 EVA1A PPP1R3B KLRF2 RHOBTB1 TUSC3 SLC15A3 C14orf132 ST3GAL4 NLGN2 KLHL23 NID2 RIMKLB GRK3 ADGRG3 PKP4 ANGPT2 GYPB PEBP4 DIDO1 AGPS FUCA1 CCL28 SAMD4A CLEC1B LGR5 RMDN2 TSPAN14 FCRL2 NEB NEDD9 COL19A1 RCN1 ZNF423 SPATA18 CLEC12A CAPN11 EXO1 RHOQ ERICH3 CHAF1A CBX2 WASF2 IFFO2 MYLIP PRDM8 NUAK2 FOXA1 ACSM1 PTPRM F2R EFR3A GINS3 ESR2 CR1 LMNB2 PA2G4 ITGAX FBN2 TRPC1 ARRB1 MKX CENPU RUNX1 CTSB CLEC17A TBX3 RPS24 P2RX5 OSBPL1A ABCB4 BRCA2 HDAC11 DPYD PIK3C3 MAPK4 CDCA7 PTPRK TEAD4 SFXN1 E2F5 POU2F2 IQCJ-SCHIP1 JUP ARHGEF4 WDR76 PRX RBMS3 CPEB4 MAPKBP1 MYO18B TFDP1 TTF2 ATAD2 DACH1 MACROH2A1 SIK3 DPP10 ATOSA PLEKHG1 JAG1 HERC5 RASAL1 DNAI4 NOVA1 MSRB2 MXRA7 TPM4 SNED1 LTBR FMNL3 WSB2 RGS12 MBOAT7 FAR2 HJURP TANK C1GALT1 ZDHHC21 SESN2 MDM2 DOCK1 SHOC2 NECTIN2 KHDRBS3 SPOPL ARVCF HACD1 TSNARE1 ITGA6 IL7 ZNF506 MTX3 USP43 ERLIN1 MBNL1 BSPRY CXXC5 PINLYP CERK MAP3K20 SEMA6C FMNL2 ACVR2B TRAF1 ST3GAL6 EVC2 UXS1 DTD1 PCED1B B3GNT2 LRRC66 SPOCK3 LDLRAD3 IFT81 CPXM1 BOD1L1 TNFAIP2 NLRC3 IL1RAP CCDC88A PLEKHA2 CAMK1D CHP1 CFAP52 CHST13 NFIL3 SFMBT1 HESX1 BMPR1B GALNT10 NPR1 TADA2B DCHS1 LTF ZNF775 CKMT2 GABBR2 PROX1 PRKD3 FGD6 SGCZ SLC35E3 SCML4 UBE2H CTNNBIP1 STARD13 CD163L1 ADARB1 NLRP3 DUSP26 SCMH1 ZNF462 ADAMTSL1 PRC1 RHEX QSOX2 ZNF618 NREP GPR176 HBS1L HSPD1 CD34 LRRC17 ALDH1A1 GPM6A SYNDIG1 INCENP TRAF5 CCND2 SRGAP3 RUNX3 CLMN MSH6 HERPUD1 GFI1 MAP2 STYK1 GPR158 CAPN2 RAB17 PIK3R1 MGAT5 FBXO11 CAPSL MAP3K19 BMP1 PTK7 DAB2 SLC16A14 PCDHB8 MISP B3GNT5 ADAM28 SLC7A6 TAFA5 TRPS1 TFDP2 EXT1 DOK7 HHIP SERPINE1 RBM26 ZNF180 ATP6V0A1 ISM1 MEST PLIN3 KCNK3 SOD2 SUCLA2 ITSN1 GPRC5C TRPC4 IL18 NEURL1B PANX2 PCLO PCSK7 COTL1 APBB1IP PRSS57 HIP1R MALT1 STIM2 STON2 H4C2 MYL4 GALNT7 POPDC1 FOXO1 PTH1R AK3 SEL1L3 NPAT SYNCRIP EGFL7 TPCN1 MAP1A PTTG1IP ARHGAP29 SEZ6L OCA2 ESPL1 MLC1 FCRL5 ATF7IP CDH4 S100A13 GPATCH8 SH2D4B MRPL33 MYO18A CRLF3 MOB1B AMOTL1 FNIP2 NOXA1 TMEM64 ABTB3 MICU3 ZNF44 NFKBIZ XPO7 NPM1 HBEGF ZBED4 GIPR TMTC1 XKR4 ELOVL5 WDFY3 SPIN1 PEAK1 RRM1 CMPK2 TFEC MBOAT2 ERCC6 RFC2 POU6F1 PTPN22 GPSM2 ZNF695 TAFA1 GCH1 MERTK FARP1 UCK2 BARD1 PCLAF KNL1 LRP5 CREBRF EVPL TMEM170B TNRC6A DICER1 CEP41 EDNRB LTBP1 APBB1 ABCA13 CDKN2C H2AZ2 CLCA1 SMCHD1 PHTF2 N4BP2 BAHCC1 RAB31 CRIM1 PPP1R9A STK39 NUSAP1 SOX9 HEG1 TRAK1 PRDM2 HAL YTHDC2 POLD1 EXOC6B RSBN1 LAPTM4B ST7 DHFR TMPRSS13 DDX47 TNFRSF11A OSBPL3 EMP1 KAT6B CLTCL1 TRIM36 POLQ NEDD4 KCNC3 CLU CACNA2D4 SPTB CTC1 TXNRD1 THSD7A B4GALT1 ITGA9 CXCL12 TNFRSF10D SLITRK5 ACY3 S100A16 GRB10 AGTR1 RNF111 ZNF101 CLK4 ADAMTS9 CNOT4 SLC43A3 FAT2 TLE4 CABLES1 SPNS3 ITIH3 KCNN4 ACSL1 ARHGAP11A SPECC1 PIKFYVE SLC12A2 TNFRSF10A LTBP2 NSD2 APBA1 EPN2 SDC2 ZNF608 TALDO1 SP4 HOMER2 NOS1AP MSR1 DNAAF11 RRAS2 ZNF721 NIPA1 KIF14 NINL EPDR1 FKBP1A CNTN4 EVC MGAT3 BAALC DRC7 CKM STAMBPL1 LIMCH1 ITPR3 SNX29 CPD THRB CREG1 FAH NOS2 HECW1 CSGALNACT1 ZBTB4 ATP8B1 PCF11 CAV2 RBM24 FAM171B PTPRE ANGPTL2 LY9 TCF7L2 ADAMTS18 RNGTT TRAF3 IGF2 CCDC171 SDK1 TDRD7 CSF3R RGL1 PIK3CG BEND7 GDF7 ANKRD30B MMP15 MAD2L2 EPHA2 CEP126 HOMER1 SMC1B PALM PPFIBP1 SCARB2 ZCCHC14 GLRA3 SPATA13 MTSS1 ZFHX3 PYGL IGF1R SHROOM3 SMC4 PRICKLE1 DBN1 PKIG AKAP12 ZNF560 SGCE ANK1 ECM1 TIMP2 DGKD SPATS2L DNAJB6 ANKRD12 UTS2B JPH1 GBE1 SERTM1 NYNRIN SRGN BTLA SLC22A15 ZNF367 STK32C GBP2 RNF19B TMEM156 IKZF3 GSTA4 KIF24 GNG11 DENND1B PSTPIP2 KIF23 DYRK3 PLIN2 CEP85L RANBP3L MSI2 ARHGEF18 NAV1 PHC2 ZDHHC14 TICRR IRAG1 ELFN1 CCNG2 PKD2 PRKD2 RGS7 SVOPL NFIA PRDX1 PCCA CD48 OSBPL10 RHPN1 WEE1 TIAM2 MDGA2 DCN MCOLN2 MTUS1 SYNE3 RNF130 SMC3 E2F7 TTC28 SMARCA4 DLG4 RECK ILRUN PHLPP1 PSD3 MAPK10 TERF2 PCDH10 KCNJ16 MYO10 TMPRSS15 SHISAL1 MAP9 MBD4 VNN1 RCN3 JPH2 ERI2 DNAJC9 TOP2A KCTD15 TMEM233 GNPTAB KARS1 TPBG ACVR1C RGMA BRME1 PRXL2A SPNS2 ADISSP GPSM1 FKBP5 IRX1 UBE2E3 EIF5A2 EBF4 HBG2 BUB1B PATL2 DMXL2 FSTL5 TSPAN12 ZNF704 MTX2 PYROXD1 TMEFF1 SART3 ROBO3 KIF5C HDGF GMPR PMP22 KYNU PLSCR4 ADAM19 SPAG1 ALDH5A1 ZNF655 UMODL1 FHAD1 GRK2 SOCS2 MCM2 ACACA ZBTB32 ADCY6 BMP2K MAP3K5 CNR1 MARF1 SDR16C5 RASGRP3 DHRS3 DUSP6 GRAMD1B TEAD1 PHLDB2 DPEP1 FAM169A ACP5 PLXND1 STXBP5L DYSF PHLPP2 PDGFC WDHD1 MARK4 GNAQ CAMK2D AHCY CBFA2T3 MAP4K4 TRPM4 IGF2BP1 ZBTB20 LRP12 GYPA KIF3C TMEM51 ZBTB24 PRPF39 GTF3C5 LIG4 COX8C IL10RA TMED8 DNTT DUS2 ERGIC1 GALNT3 EML5 VDAC1 IGFBP7 GDAP1 STK32B CD44 DSC2 PLA2G4A CPNE7 TAGLN3 MCM10 HBM KCNA2 ANKRD13B DEGS1 GIPC3 BMERB1 GATA6 RELCH MACC1 NPHP4 KCNK12 TTN CDK6 PRKAR2B DTX4 AP1M2 UBASH3B FNBP1L MPP3 SGMS1 PIWIL4 CCR7 HOOK1 GPR160 UBR5 LMNB1 RAB3GAP2 FAM124B ITM2C NRP1 NIPAL4 GGT5 ABLIM1 CRELD2 OSBPL8 NFATC2 BTBD3 SLC8A3 WFS1 ZC2HC1A TJP1 NPAS3 TMEM117 PHYH CPT1C PDE4A RCC2 ELOVL2 STEAP1B KCTD7 DIPK1C ZDHHC23 SIGLEC15 DCHS2 LHFPL6 LAPTM4A EHD4 ZMIZ2 SYTL3 SGPP1 GLI3 POLA2 IGFBP2 TNNT3 IGF2BP2 NT5M MARCHF1 MS4A4E TMEM131L CCDC81 PCTP PXMP2 ADA ABHD17C GPR17 MYLK TMEM38B EPB41L5 SMO PCP4 TES PLEKHG4B FECH EPHB4 KCNQ5 EGF MPHOSPH9 FHIT KLF9 CLASRP PRTN3 RELL1 FBXW11 ASAP2 AK5 LATS2 RORA VLDLR AJAP1 LINGO1 GAS7 TMEM154 ARPP21 CDC42EP5 ZNF532 CTPS1 PDE3B CCDC136 OR4N2 SYCE2 ARHGEF12 ASB7 DPYSL3 TMED6 KCNS3 CKAP4 FRMD4B BIRC3 TOX3 EML6 FAT4 FADS1 BACE2 NET1 CD9 ZNF496 NCOA4 TIFAB DIO2 NUDT1 UHRF1 CNR2 PTPRF CDC25A MPO CSF1R SLC39A8 FES LPCAT2 PPM1H TKT KCNE3 APOBEC3A WDR33 CPQ CUX1 DEPTOR LRRC4 ABCG2 PGBD5 IPO5 ZBTB46 SMOX ATP2B1 ID4 ECM2 RHBDD1 CLSPN DMTN PODXL2 SPART CTSH SMCO4 MAN2A1 B4GALT6 WDR49 OSTN TSPAN15 CENPA CLEC11A TPO POC1A KDM1B KASH5 PTP4A3 DOK4 AKR1C3 ADGRB3 ITPR1 EFEMP1 ARHGEF17 ATP8B4 BBX CNN3 BMPER CMTM7 RHBDF2 ACBD3 OCSTAMP KIF25 FUT8 NR3C2 GOLGA4 FOCAD PSTPIP1 CREB3L3 INPP5F CDC42EP4 ZGRF1 COL5A1 FLRT3 SOCS6 DAGLB LRP3 NEXN ATP6V0A4 EMILIN1 RBFOX2 CYBRD1 DEPP1 IRAG2 IMPA2 ASB15 VAV3 CNRIP1 SLC9C2 ARL4C AMPD3 VCAN MORC3 MGST2 HTR3A ETV5 ITSN2 TJP2 NUDT21 PLXDC2 EED H2BC11 PFKFB4 PARP8 RAB3GAP1 NCOA3 CA1 ELFN2 ADAMTS3 RAI14 IFNLR1 NOTCH1 CSE1L PAM GNG2 PKLR CYP4F22 CELSR2 EYA4 CMTM2 MTCL1 TLN2 RRM2B HERC3 FCHO1 PIP5K1B MYO5C ETS2 NRXN3 PRTG ZNF652 PTGES3 TNFRSF21 PTPRD UGT8 VSIR RBAK GPRC5B RAB3IL1 SELENOM TSC22D1 IQSEC1 XBP1 SPOCK2 NOL4 RCBTB2 CCDC88C SORBS1 ABCA7 TRIO GPR183 MORC1 POLE2 NMT2 CMTM8 SLC6A16 DSG2 USP24 ADCY9 FOXP1 TPD52 TAGAP GYG1 STMN1 IRAK3 IFIH1 TRAF3IP2 MAML3 HPS4 GUCY1B1 PLCB4 SIPA1L1 IGF2BP3 NCAM2 ATP10A RAB15 ICAM3 FBXO32 CACHD1 VSIG10 DNA2 PTPRO YWHAE KCNIP2 DOCK9 IFI44L PDLIM7 RAB11A CAVIN4 C9orf72 GCOM1 RASGRF1 PKHD1 FAAH WNT16 IRGM KEL TOM1L1 INTU TWSG1 LEMD3 DMC1 FGD2 CFLAR CD37 RTN4R NKD2 DDIT4L CFAP58 LPAR6 FRK STARD3NL CCR6 POU2AF1 LDHB FANCA SMIM3 PCDHGA11 CARD9 TP53INP1 KCNA3 RPS6KA5 STXBP5 SLC2A7 COL22A1 TSPAN9 CCSER1 DLC1 CFAP251 TNFAIP8 QSER1 LOXHD1 FSCN1 ZNF217 SWAP70 CIT CDK9 SLC26A9 SIPA1L2 RRAGD PPDPFL GSN ZNF589 UNC5C ZNF98 USP45 HAT1 NIBAN2 SLC1A3 MSC CAPN9 CPNE2 VWA8 IGFBP5 BCR GALNT14

Column: 41598_2020_58123_MOESM3_ESM.xlsx-A-Unnamed_20
Caption: Dataset 2
Genes (1743): PODXL2 NPM1 ADGRB3 EXO1 PLAUR CTDSPL DOK7 ITPR1 FUCA1 CPNE7 KLF12 CAPSL COL24A1 PAPOLG RGS12 AADACL4 AHCY NSD3 JAG1 RILPL2 IL15 RHAG RFC2 ASAP2 CSGALNACT1 CCDC117 SGCZ GOLGA4 RBM47 TJP2 PCDHGA11 TP53INP1 PRPF39 KIF3C HACD3 LY9 TRAPPC10 SP140 AMPD3 CD58 ZBTB32 PCDHGA12 CD82 CREB3L3 GINS3 NFKBIZ SERTM1 PCP4 GRK5 TPM4 PPAT KCNH8 SNX13 AMOTL1 MYOF ABHD15 SLC12A2 CELA1 PTP4A3 DAGLB SESN3 BCR INHBA STIM2 CREG1 LFNG CMTM7 ZBED4 EMILIN1 CLEC12A ELK3 GGA2 RNF19B IGF2BP2 DPEP1 DRC5 KCNE3 WDR64 FBXL19 MPO ARHGEF4 JPH2 PLAC8 STAMBPL1 KCNK12 TERF2 CABLES1 TINAGL1 SPNS2 DNM1L COBL VWA8 TTC9 BIRC3 ZMIZ2 WDR49 B3GNT2 FAT1 CHP1 GYPB KCNK3 SOCS2 MAP1A DEF8 BTLA NYNRIN TLR6 NCOA3 PADI4 STARD3NL ZFP37 MEGF10 LINGO1 BTNL9 TNFRSF1A QRICH2 MIOS FAM20C DLGAP2 GBE1 GDAP1 EPHA7 SLC6A19 SNX10 FANCA DEGS1 GAS2L3 RCN1 DUSP6 ADGRL2 FOXO1 DEPTOR POU6F1 RAB22A FLT3 CPD ZNF367 CNTNAP2 IGFBP5 DIAPH3 CCDC136 HEG1 ZNF608 LITAF DNAJC6 TIFAB DCAF12 PPM1B RHBDF2 RUBCNL AGAP1 PLCB4 KDM4C MORC1 MMS22L VAV3 RSRP1 LTBR MBOAT7 BEND7 GPR183 C19orf81 NPAT VRK1 CD163L1 HOMER2 CXCR5 LRRK2 SEL1L3 LTBP1 CSRP2 NFIA ANKRD30B HEBP1 PMAIP1 SORBS3 EVA1A CLEC11A NOS2 CTNNBIP1 SERPING1 IL4R NUP210 XBP1 COLEC12 UGT8 SPON2 FAAH NPAS3 PARP8 EML5 MAP3K1 MLC1 HEMGN LRRC66 CENPU ARHGAP29 MATK ACP5 NFATC2 SORT1 L3MBTL4 ADPRH STEAP1B PLXNB2 RAG2 EIF2AK4 CCSER1 TENT5C SLC2A7 HSPD1 CSE1L F2R RELCH KASH5 PRTG DOK3 KBTBD11 PARD3 TESMIN SEMA5B TMC8 TBC1D12 ZNF462 ASB15 KCNS3 GPRC5C DOCK1 ADA URAD IFI44 BMP2K AGPS FAT4 ZNF532 CMBL NUCB2 STXBP5L ARHGEF18 SH3PXD2B MBD4 TXNRD1 UTS2B FECH ASB7 TNFRSF10A SYNGR1 SLC22A15 PTX4 NRG3 SNCA FAR2 RCC2 VWA2 TRAK1 KIF26B RANBP3L CSNK1G3 PLEKHA2 KIRREL1 IL10RA CTTNBP2NL VWC2 PRDM4 ALDH5A1 HACD4 S100A16 PLAG1 GJC1 TSNARE1 HABP4 SIGLEC15 RAB3GAP2 CDK5R1 CCDC88A DOK4 ARHGAP31 ZMIZ1 MDM2 FOXA1 CAPN9 SP140L HS3ST1 RAI14 CRISPLD1 IQGAP3 POLA2 PAX8 HDGF KCNK10 OSBP2 RAB15 C14orf132 PLEKHA5 EPHB4 DCBLD2 LMTK3 ITPR3 FLNB ANK1 CDC42SE2 XKR6 RMDN2 ENO2 BASP1 NRIP1 PKLR CARD11 TMPRSS15 MAPKBP1 SYN3 PANX2 DGKD TES KNTC1 FOCAD RUNX1 DPYSL2 VEZT RIMKLB CNOT4 PEX2 PSKH2 ITGA5 NID2 H2BC11 PRX DCN GPR158 UMODL1 INPP5F NKD2 MTX3 GNG12 SH2D4B GRIK3 DSC3 CPEB4 MYLIP SYNDIG1 FCRL5 PATL2 TMEM170B TSPAN9 AK7 ZFAND6 BRIP1 STXBP5 ETV5 LDLRAD3 MAP9 ELOVL2 ALDH7A1 CCR6 SLC30A7 HPS4 TNFRSF11A CNR2 ID4 ITSN1 TTC7B SEPHS1 MS4A4E MTARC2 KHDRBS2 SPTA1 XPO7 EBF4 OR4N2 NCAPG2 GRAMD4 AQP1 SLA SMC4 EVC2 PDE10A XKR4 RALGPS2 SMARCA4 RHOBTB1 CLK4 LIMCH1 RGL1 ZNF618 ZNF695 SLC8A3 TMCC2 IGF2 SH2D3A TENM3 ADGRL3 FA2H FBN2 TENM4 STK32C ARRB1 PFKFB4 IGFBP7 PTPRD RSBN1 DAPK1 CRMP1 MPEG1 RASA2 TWSG1 COL4A4 CCL28 OCA2 PROSER2 FAM169A TNRC6A PLIN2 MPPED2 NT5DC3 ABCA4 PTPN22 ANXA1 RBFOX2 CACHD1 RHPN1 TNFSF4 LMO2 SPATA18 SEZ6L RCAN1 ACY3 GPSM2 INSR EMP1 DSG2 CCDC81 TRPC4 PARD3B VOPP1 FAM3D MIB1 CNPY1 ARPP21 MEX3C CAPRIN1 CA1 KARS1 CTBP2 FOSL2 KANK2 FBXO11 CELSR1 PKIG SIPA1L2 HMHB1 LMBRD1 TMPRSS13 TIAM2 LRRC8C BID EEPD1 CD48 KAZALD1 ORAI2 MBNL1 COTL1 CTPS1 ATF7IP RAB11A SYTL3 CCR7 SOCS6 PRAM1 UST SCRN1 PRKD3 GATA6 TADA2B ZNF721 ZWILCH TNFAIP8 POLE MTSS1 CLEC1B RBM26 NUDT21 CKAP4 VNN1 ANKRD13A WDR76 KAT2B CENPA COL19A1 TCF7L2 ADK MAD2L2 EFEMP1 CCN2 LRP6 NCAM2 RAB17 FCER2 SCML4 MGST2 CLTCL1 KBTBD8 CNKSR3 LAPTM4B NIPAL2 SMC3 RASSF3 COLQ ZNF589 NOVA1 NLGN2 ACVR2B MEST LTBP2 UGT3A2 GALNT14 MYO18A BPNT2 QSER1 DCHS2 SFMBT1 HEPACAM2 MDGA2 KDM1B CAST FCRL4 CAVIN4 PLXND1 PCSK7 PRODH2 SPECC1 PTPRK BEST3 PHC2 PALM KIF14 RIC3 SHOC2 ADAMTS18 GRIK5 PLIN3 RIN2 HBG2 ZBTB20 GPSM1 MLXIP NEXN LDLRAD4 SULT1A1 TRPS1 H2AC6 NOTCH1 HHIP MYLK SLC6A16 FES DOCK9 MPP3 TRPC1 FGD4 PTGR1 SLAMF1 GCH1 HAT1 NLRC3 IGLL1 RNF111 NUCKS1 CDC42BPB NSD2 RC3H2 TNFRSF10D MKX ABCG2 FOXP1 SPATS2L LGR5 MCTP2 PKHD1 ABCA7 KCNQ5 ANKRD12 ETS2 APOLD1 UXS1 ALDH1A1 ZNF726 DAB2IP RASGRF1 PPP1R9A VKORC1L1 RGMA TPD52 ITIH3 SERPINE1 LRRC17 MAGI3 RRAS2 ATP8B1 ST3GAL4 DIRAS2 FBXO10 MARCHF1 CELSR2 GIPR CRLF3 SMO ARHGEF17 MXRA7 MTURN RNF217 TANK RUNX3 ZNF714 GSTO1 RECK TAGLN3 KCNC3 FADS1 FAM171B NUSAP1 ALDOA KIF24 GINS2 SYNCRIP SATB1 CAV2 KNL1 GAB1 REXO5 WFS1 CPNE2 PRICKLE1 AKAP6 IFI44L ICAM3 FOXN2 FUT8 CSF1R TK1 TICRR E2F5 SORBS1 NT5M ITGA9 ZNF274 DTD1 DDIT4L CD55 SLC41A1 FLT4 MCEMP1 CXCL12 POLE2 BZW2 APBA1 ATP1A3 KCNN1 JAZF1 CNTLN BCAT1 MISP EIF5A2 ZBTB46 HMGB1 SPOPL COBLL1 CDC42EP4 FBXO32 DPCD MAP2 USP43 COL5A1 TM9SF3 RFTN1 IGF1R CUX1 SGCE STMN1 RYBP LIG4 TSPAN15 CEP41 CYP4F22 SLC41A2 CSF3R BRME1 DNAAF11 GUCY1B1 GABRA4 PPDPFL RAB3IL1 HIP1R TXNRD3 HERC5 SOX9 IRAG1 SHPRH OSBPL8 FZD2 SH3RF3 TENT5A STARD13 PEBP4 E2F7 GPR37 THRB ADGRB1 ARHGAP11A IL1RAP WNT9A PIK3CG SLC27A3 BRCA2 FHDC1 PRDM2 HEY2 GAREM1 AKR1C3 CHAF1A ZNF180 SNED1 NPHP4 CNTN4 PROM1 CREB5 CLMB UNC5A NEDD4 GUCY2C HBM PLEKHG4B DOCK6 DNMT3A JPH1 CHST15 CCDC88B GBP2 TMIGD2 ABCB4 GUCY1A1 RASGRP3 NECTIN2 ZC2HC1A MAN2A1 JAK1 NPR3 PTPRE DLC1 CLASRP IGSF3 RIPOR1 MYL4 BOD1L1 KYNU NR3C2 PHYH SH3PXD2A AK5 CKM MXD3 LRRC4 SPRED1 PHLDB2 TRPM4 HDAC2 ANKRD44 RPS6KA5 IL36R ADCY6 SPART PRDX1 ANO1 BNIP5 NASP FBN1 PRKAR2B WASF1 DIPK1C TUT7 FMNL3 DSC2 RNF130 TMEM156 PCLAF CDK2AP1 BSPRY RBM5 CAPN2 PCDHB8 DYRK3 LTF EGFL7 MYO5C TLN2 NIBAN2 STIL UVRAG SMAD1 MYO10 GFPT1 CDK9 C9orf152 GALNT10 LMNB1 ITGA6 EPB41L5 CMPK2 PTPN1 CCL17 AGTR1 PCLO LAP3 OSTN MALT1 BACE2 TMEM154 KLF9 E2F1 SCN4A PLXDC2 HIP1 SMCHD1 ST7 BLVRB ADAMTSL1 HJURP SLC16A6 S100Z FAH AHDC1 VSIR KAT6B CFAP20DC TBC1D31 RASA3 NIPAL4 SLC35E3 ITGAX ERG PLSCR4 ADAMTS9 PTK2 KIT ONECUT2 TRIO FKBP5 EPN2 IL7 PRELID2 OSBPL1A ANGPT2 SELENOM IRF4 TOP6BL LRP12 EFR3A MAP3K9 PRDM8 SLC26A9 KCNA3 SNX25 CLEC17A BMPER SLC2A6 MYH10 FCRL2 HBEGF PIK3R3 UBR5 USP18 ANKRD13B CDK14 CSMD1 RESF1 CDYL2 DUS2 NIPA1 USP45 CRELD2 BTBD3 MS4A1 TMTC1 EVC RASAL1 AFDN CFAP52 SPARC LRRC3B LRFN2 WDFY3 DNTT TLE4 TRAF1 PARP15 PSTPIP1 PATJ TTC39B ZNF496 CIT CLMN MMP17 ZNF423 GSG1L2 VDAC1 CFAP251 CMTM2 KIF25 ADAM17 GNA15 KCNIP2 EPHA2 STYXL2 PEAK1 SS18 PTPRM ELOVL5 C9orf72 PCDH10 STAB1 TPO EXOC6B CDC25A SMTN PTK7 B3GNT5 CR1 DCHS1 S100A13 DNAJB6 PCDHB13 METTL9 GNG11 TRAF3IP2 NOL4 PRSS57 CEP68 PAWR JCAD SIPA1L3 AGAP3 RHOQ FSCN1 FGF17 CPAMD8 IKZF3 SLC27A6 GPR176 C1orf54 CYTH3 WASF2 SAMD4A HOMER1 PHLPP1 DENND10 PIKFYVE HSH2D MACROH2A1 TMEM64 RBM24 NKAIN4 RORA CLEC14A ZBTB4 ENG FMNL2 FGFR1 GPM6A WDHD1 DYNLT5 MSI2 SGMS1 SERPINB9 SNX29 NPR1 PDE4A TNFRSF13B NTNG2 MBD2 PSD3 MAML3 ACTN1 WT1 SWAP70 DPP10 DMGDH ZGRF1 IQSEC1 OSBPL3 MGAT3 SUCLA2 HOOK1 P2RX1 RHOBTB2 TUBGCP6 LSP1 KEL ELN HAL KCNMB4 SPAG1 GNPTAB CHAT ZNF875 SEMA6C NUDT1 GGT5 IPO5 GARRE1 CTSH ME3 GUCD1 PLXNC1 XXYLT1 AFTPH CCDC171 SYCE2 VPS26A NOS1AP IFNLR1 SLC43A3 ZNF704 ARMH1 FHAD1 AS3MT APBB1IP RASAL2 GMPR SPNS3 CDCA7 PLXNB1 MAP3K14 ADISSP DUSP22 DMTN CCDC88C MYOCD DNAJA4 SLC16A9 WDFY4 LUZP1 RAG1 TBX3 PTH1R PGPEP1 GLRA3 ERCC6 VCAN IGF2BP1 RASSF8 MAP4K4 MELK MYO18B ZNF652 GPATCH8 FERMT2 NOXA1 DAPP1 GPR160 DMXL1 NET1 GTSF1 GRAMD1B DENND4A NUAK2 SLC2A1 EFNB2 ZNF217 ZNF560 MN1 NFIL3 CNN3 CKMT2 SHROOM3 HAS2 SH2D4A CPQ TOP2B GYG1 ZBTB24 MSR1 PDE3B HRC ABTB3 DNAI4 IGSF10 L3MBTL3 ABCA13 DTX4 AP1M2 ITM2C PHTF2 KCNA2 PXK HACD1 ADAM28 MCM2 FAM124B VSIG10 CD40 TMEM131L SLC4A8 IFTAP UBASH3B EDNRB FGD2 JAM3 TBC1D9 CYTIP TMED6 MRPL33 MTCL1 NMT2 RBMS3 SMCO4 RRAGD RAB30 RHBDD1 ISM1 NLRP3 CDC42EP5 SFMBT2 KIF26A ACVR1C CXXC5 MAP3K5 SERPINI2 ZNF44 DRAM1 SVOPL RUSC2 B4GALT1 KIAA1217 SLC16A14 SLIT2 HAP1 AP4S1 PCCA MARK4 COL12A1 DOCK2 LHFPL6 FCGRT SNTB1 PIGB PYROXD1 PCDHGC3 KCTD15 MACC1 SLITRK5 RAB20 C1GALT1 TNFRSF21 ATP6V0A4 ITPR2 PTPRG GSN DIO2 ZBTB34 SCARB1 CHMP7 RAB3GAP1 POU2AF1 SYPL1 LRP3 PROX1 SFXN1 IRF8 GABBR2 RPS24 ATP6V0A1 B4GALT6 RCBTB2 ANGPT1 DLG4 PCDH17 PA2G4 MTX2 PPM1H ATRNL1 CYTH1 PINLYP ZNF730 CNRIP1 RAB31 OCSTAMP CHST13 RRM1 AK3 SECTM1 MMP16 HESX1 THSD7A IRGM IGFBP2 HRK RELL1 CCDC69 PCDH18 YWHAE TFDP2 P4HA2 PLCB1 DRC7 PRKD2 EHD4 CTSB CLTC CBX5 DAB2 ZFHX3 LAX1 CLIP2 PTPRO DPYD POLD1 FAM107B TPCN1 WSB2 ABHD17C IMPA2 PTTG1IP ERGIC1 KCTD7 FBXW11 TMEM217 DMC1 TPBG CDKN2C DIDO1 ZNF783 CREBRF E2F6 NEGR1 ERLIN1 ATF3 DICER1 MGAT5 SIDT2 CLU ZNF506 ATF7IP2 VLDLR TMEM233 GDF7 SHISAL1 PRC1 ADAMTS3 GARIN1B BMERB1 AJAP1 PLCH1 EPC2 RMC1 OLA1 PGBD5 MBOAT2 ACSL6 AADAT IFFO2 CTC1 MORC3 ADARB1 ST8SIA4 LMNB2 TGFA PLEKHG1 KCNC4 FPGS DTL EML4 ARVCF TAFA5 ATAD2 GRK3 SLC25A37 H2AZ2 GRIN2A GNG2 PSTPIP2 STK32B ADGRF1 KIF5C MAP3K19 EPCAM LILRA2 SRGN INCENP SLC39A8 TRIM24 TCF20 LPAR6 KDM7A LRBA SDC2 MND1 STON2 H2BC12 NRP1 WEE1 TRIM36 RNGTT SP4 SGK1 ABLIM1 MTHFD2L SCMH1 MYO1C GNAQ STK39 CYGB ARL4C ATP8B4 SLC2A9 NFATC1 CAMK2D ZFYVE9 F13A1 RGS7 SART3 POLQ SLC22A16 ECE1 CCDC141 NRXN3 GPRC5B BARD1 CYBRD1 ACOX1 PKD2 ZDHHC3 GFI1 POPDC1 GREM1 SDR16C5 ELFN2 ADGRA3 TMED8 P2RY1 ZNF655 EED CD44 SLC15A3 PSMB7 RGMB NREP CD37 MDFI OLFM3 TDRD9 UNC13B KDM4B CALN1 SOX11 RABGAP1L GAS7 TMEFF1 UNC79 USP6NL CNR1 ILRUN DRAM2 SLC1A3 USP24 ZPBP2 PIWIL4 UBE2H TSC22D1 MSRB2 CCNG2 RNF24 POC1A ROBO3 SCARB2 DUSP26 ATP10A CTNNAL1 GCOM1 TKT MCOLN2 C1QB SIK3 PTPRF SMC1B IGF2BP3 LIPC UMAD1 ITSN2 PAM RANBP1 NKAIN1 EXT1 HSF5 C1S BCL2L1 HGF SEMA3F UNC5C SYNE3 TRAF5 GNAI1 TMEM51 MAJIN COL4A3 SSBP2 FRMD4B ZNF101 ARMH4 LDB2 GREB1 SMOX IFT81 STK4 IRAK3 MSC RTN4R CFLAR SPOCK2 POU2F2 TTF2 TEAD1 SLC7A6 GLI3 GALNT3 EYA2 DYSF MECOM SIPA1L1 KIF23 NAV1 CD34 BUB1B PIK3C3 TCP11L2 TFEC DENND1B COX8C CBFA2T3 KLHL28 DOCK10 TEAD4 ECM2 TALDO1 PYGO1 KCNJ16 BAIAP3 DHRS3 CCDC50 STING1 MACROD1 OLFM2 TP53BP1 KLRF2 LRRC28 HDGFL3 MCM10 PHLPP2 KDM1A HDAC11 GIPC3 ZNF804A TTN IRX1 PIP5K1B DNAJC9 GPR17 ZNF98 NRN1 WDR33 SDK2 ZDHHC23 ACBD3 MAPK4 DPYSL3 TAFA1 GSTA4 BBX LEMD3 RCN3 PCED1B EML6 LDHB EHD2 ABHD3 MYB CPXM1 ZCCHC14 SLC9C2 TFDP1 MPHOSPH9 CEACAM6 ARHGEF10L EGF EVPL CD300LF ELFN1 NEB C12orf42 P2RX5 AKR1B1 AOX1 SGPL1 CPNE5 CPT1C ATOSA ZC3H12D CDC42BPA ADGRG3 NEURL1B TJP1 DMXL2 PDLIM7 CDH4 TTC28 ADAM19 ZNF268 TIMP2 CEP70 BAALC FCRL1 MAPK10 DNMT1 TNNT3 FCHO1 PIK3R1 RAP1GAP PTGFRN GRK2 LOXHD1 MARF1 ANKRD50 FLRT3 TRPM2 GTF3C5 WSCD2 CRIM1 TRAF3 CLCA1 SPATA13 UBE2E3 FGD6 MSRA PPP1R14A PTGES3 TSPAN14 MERTK MAP3K20 DTX1 CLIC5 PAG1 ACSM1 BMP1 NEDD9 N4BP2 TRIM58 CDK6 PMP22 IDH2 DDX47 WNT16 MME HERPUD1 OSBPL10 APOBEC3A ZDHHC14 KCNN4 TCFL5 PRTN3 MICU3 STYK1 UCK2 EPB41L3 TAGAP TUSC3 RBAK CERK BMPR1B ACSL1 FNBP1L PHC3 GYPA LRIG1 FHIT ESPL1 HELLS DHFR MTMR9 ERICH3 HLX FAT2 SDK1 CERS6 CARD9 DBN1 COL22A1 IL18 CUX2 PPP1R3B SP100 CMTM8 LRP5 HERC3 PRXL2A CD9 TMEM117 AIF1L H4C8 PDGFC TNS1 SPIN1 ECM1 ATP2B1 TOP2A MMP15 PPFIBP1 ZNF821 CD180 FSTL4 NCAPH SORBS2 HTR3A SRGAP3 PCTP PLA2G4A MSH6 APBB1 LMBR1 CEP126 SOX6 TPK1 EPDR1 TMEM100 MTUS1 LPCAT2 SUPT3H PKP4 MREG VAV2 CALD1 PXT1 CEP85L DEPP1 ERI2 FCHSD2 FNIP2 ARHGEF12 ATP1B3 GCNT2 FRK BRCA1 PDCL KHDRBS3 DENND5B EPAS1 CFAP58 BMP2 PXMP2 FAM241A TNFAIP2 EFCC1 CD93 TMEM38B AUTS2 RRM2B ZNF107 IFIH1 TAF4B HBS1L ENTPD7 C21orf58 SESN2 CAPN11 ST6GALNAC3 CAMK1D RAB11FIP4 ZNF775 HS3ST4 LYPD6B IRAG2 HECW1 CBX2 ZMYM4 MOB1B ANK3 ANGPTL2 JUP FARP1 ZNRF1 PCF11 SPOCK3 YTHDC2 AKAP12 FKBP1A CD109 INTU SCCPDH MTF2 UQCRH GALNT7 LAPTM4A CDKN2A ABHD17B ZNF160 CCDC150 TSPAN12 EYA4 ST3GAL6 CLSPN LYN SMIM3 PXDN FSTL5 C1orf226 CCND2 TDRD7 TOX3 ZDHHC21 QSOX2 PTPRJ PYGL IL17D DNA2 CCNJL PLEKHF2 CACNA2D4 KIF21B TOM1L1 SPTB NFIX SEMA6A ADCY9 ESR2 SEMA4B ABCB1 GRB10 LATS2 NEK11 MARCHF8 CDH11 SGPP1 ATXN1 NINL SLC4A1 SPTBN1
